Paper: PMC12539192
Gene lists read by software from the paper's tables and supplementary files (Rummagene). Names were converted to human gene symbols, whatever the organism studied; row order is not kept.

Column: 12865_2025_763_MOESM4_ESM.xlsx-Table_S3-Table_S3_Upregulated_genes_of_Naive_CD8_T_subset_in_Swellon_LNs
Genes (97): ABHD5, AREG, BCAS2, BRD2, BTG1, BTG2, CALM2, CCNL1, CD55, CD69, CEBPB, CEMIP2, CHMP1B, CITED2, CREM, CRYBG1, CXCR4, CYCS, DDIT4, DDX3X, DNAJA1, DUSP1, DUSP2, DYNLL1, EGR1, EIF4A3, FOS, FOSB, GADD45A, GADD45B, GADD45G, GTF2B, H2AX, H2AZ1, H3-3B, HERPUD1, HSP90AA1, ID2, IDI1, IER2, IER5, IER5L, IFRD1, IRF1, JUN, JUNB, JUND, KLF2, KLF6, LDHA, MARCKSL1, MCL1, MIDN, MYADM, MYLIP, NFKBIA, NFKBIZ, NR4A1, NR4A2, NUFIP2, ODC1, PABPC1, PMAIP1, PNRC1, PPP1R15A, PTGER4, RGCC, RGS1, RHOB, SAP18, SAT1, SELENOK, SERTAD1, SLC2A3, SLC38A2, SOCS1, SOCS3, SRGN, SRSF2, SRSF3, SRSF7, STAT3, TNFAIP3, TOB1, TSC22D3, TSPYL2, TUBA1A, TUBB4B, UBE2S, VMP1, YME1L1, YPEL5, ZC3HAV1, ZFP36, ZFP36L1, ZFP36L2, ZNF331

Column: 12865_2025_763_MOESM4_ESM.xlsx-Table_S4-Table_S4_Upregulated_genes_of_RPL21_naive_T_subset_in_swollen_LNs
Genes (75): AREG, BIRC3, BTG1, BTG2, CCNL1, CD69, CITED2, CREM, CXCR4, DDIT4, DDX3X, DNAJA1, DUSP1, DUSP2, EGR1, EIF4A3, FOS, FOSB, GADD45B, GADD45G, GBP1, GPR183, H2AX, H3-3B, HERPUD1, HSP90AA1, ID2, IER2, IER5, IFI44L, IFI6, IFIT2, IRF1, ISG15, JUN, JUNB, JUND, KLF2, KLF6, LDHA, MCL1, MX1, NFKBIA, NFKBIZ, NR4A1, NR4A2, PPP1R10, PPP1R15A, RGS1, SAT1, SERTAD1, SLC2A3, SLC38A2, SOCS1, SOCS3, SRGN, SRSF3, SRSF7, STAT3, SYNE2, TNFAIP3, TOB1, TSC22D3, TUBA1A, TUBB4B, TXNIP, UBE2S, VMP1, XAF1, YME1L1, YPEL5, ZC3HAV1, ZFP36, ZFP36L1, ZFP36L2

Column: 12865_2025_763_MOESM4_ESM.xlsx-Table_S5-Table_S5_Upregulated_genes_of_S100A4_Tcm_subset_in_swollen_LNs
Genes (101): ABHD5, ALOX5AP, AREG, BATF, BRD2, BTG1, BTG2, CCL5, CCNL1, CD69, CD74, CHMP1B, CITED2, CKLF, CREM, CRYBG1, CXCR4, DDIT4, DDX3X, DNAJA1, DNAJB1, DUSP1, DUSP2, DUSP5, DYNLL1, EFHD2, EGR1, EIF4A3, FABP5, FOS, FOSB, GADD45A, GADD45B, GADD45G, GAPDH, GBP5, GZMA, H2AX, H3-3B, HERPUD1, HLA-DRA, HLA-DRB1, HOPX, HSP90AA1, HSP90AB1, ID2, IER2, IER5, IFNG, IRF1, JUN, JUNB, JUND, KLF2, KLF6, LDHA, LGALS3, MCL1, MYLIP, NFKBIA, NFKBIZ, NR4A1, NR4A2, PMAIP1, PNRC1, PPP1R10, PPP1R15A, PRDM1, RGS1, RSRP1, S100A4, SAP18, SAT1, SERTAD1, SLC2A3, SLC38A2, SOCS1, SOCS3, SRGN, SRSF3, SRSF7, STAT3, TENT5C, TNF, TNFAIP3, TOB1, TSC22D3, TUBA1A, TUBB4B, UBC, UBE2S, VMP1, YME1L1, YPEL5, YWHAQ, ZC3HAV1, ZFP36, ZFP36L1, ZFP36L2, ZNF331, ZNRF1

Column: 12865_2025_763_MOESM4_ESM.xlsx-Table_S6-Table_S6_Upregulated_genes_of_NR4A1_Tcm_subset_in_swollen_LNs
Genes (91): ANXA1, AREG, BCAS2, BIRC3, BTG1, BTG2, CALM2, CCNL1, CD55, CD69, CEBPB, CEMIP2, CITED2, CKS2, CLEC2B, CREM, CRYBG1, CXCR4, CYCS, DDIT4, DDX3X, DDX3Y, DNAJA1, DUSP1, DUSP2, EGR1, EIF4A3, EZR, FOSB, FOSL2, FTH1, GADD45A, GPR183, GTF2B, H1-10, H1-2, H2AZ1, HERPUD1, HSP90AA1, IDI1, IER5, IRF1, JPT1, JUN, JUND, KDM6B, KLF2, KLF6, LDHA, MARCKSL1, MCL1, MKNK2, MX1, MYLIP, NASP, NFKBIA, NFKBIZ, NR4A1, NR4A2, ODC1, PABPC1, PPP1R15A, PPP1R15B, PRDM1, PTGER4, PTMA, RGCC, RGS1, RHOB, SAT1, SDCBP, SELENOK, SERTAD1, SLC2A3, SOCS1, SOCS3, SRGN, STAT3, TENT5C, TNFAIP3, TOB1, TSC22D3, TUBA1A, TUBB4B, UBE2S, VMP1, YPEL5, ZC3HAV1, ZFP36, ZFP36L2, ZNF331

Column: 12865_2025_763_MOESM4_ESM.xlsx-Table_S7-Table_S7_Upregulated_genes_of_Tregs_subset_in_swollen_LNs
Genes (56): AREG, ARID5B, BATF, BTG1, BTG2, CCNH, CCNL1, CD69, CITED2, CREM, CRYBG1, CTLA4, CXCR4, DDIT4, DUSP1, DUSP2, DUSP4, DUSP5, EIF4A3, FOS, GADD45A, GTF2B, IER2, IRF1, ISG15, JUN, JUNB, JUND, KLF6, NAMPT, NFKBIA, NFKBIZ, NR4A1, NR4A2, PHLDA1, PMAIP1, PPP1R15A, PRDM1, RGS1, SAT1, SERTAD1, SLC2A3, SOCS1, SOCS3, SRGN, STAT3, TENT5C, TNFAIP3, TNFRSF18, TNFRSF4, TSC22D3, VMP1, ZC3HAV1, ZFP36, ZFP36L2, ZNF331

Column: 12865_2025_763_MOESM4_ESM.xlsx-Table_S8-Table_S8_Upregulated_genes_of_GADD45G_Tcm_subset_in_swollen_LNs
Genes (45): AREG, BATF, BIRC3, BTG1, BTG2, CD69, CREM, CRYBG1, DDIT4, DUSP2, EGR1, EIF4A3, FOS, GTF2B, H2AC6, HERPUD1, HNRNPU, IFRD1, IRF1, KLF2, KLF6, LDHA, MYLIP, NFKBIA, NFKBIZ, PMAIP1, PPP1R15A, PRDM1, RGS1, RHOB, SAT1, SDCBP, SERTAD1, SLC2A3, SOCS1, SOCS3, STAT3, TENT5C, TNFAIP3, TOB1, TSC22D3, VMP1, YPEL5, ZC3HAV1, ZFP36

Column: 12865_2025_763_MOESM4_ESM.xlsx-Table_S9-Table_S9_Upregulated_genes_of_CD8_effector_T_subset_in_swollen_LNs
Genes (101): ABHD5, AREG, ATF3, BRD2, BTG1, BTG2, CCL3L3, CCNH, CCNL1, CD69, CEMIP2, CHMP1B, CITED2, CKS2, CLK1, CREM, CRYBG1, CXCR4, DDIT3, DDIT4, DDX3X, DNAJA1, DNAJB1, DUSP1, DUSP2, EIF4A3, FOS, FOSB, FTH1, GADD45A, GADD45B, GNLY, GTF2B, GZMB, H2AX, H3-3B, HERPUD1, HOPX, HSP90AA1, HSP90AB1, HSPA8, HSPH1, ID2, IER2, IER5, IFITM2, IFNG, IFRD1, INTS6, IRF1, JUN, JUNB, JUND, KLF2, KLF6, LDHA, MCL1, MYADM, MYLIP, NFKBIA, NFKBIZ, NR4A1, NR4A2, PMAIP1, PNRC1, PPP1R10, PPP1R15A, PRDM1, RGCC, RGS1, RHOB, SAP18, SAT1, SERTAD1, SKIL, SLC2A3, SLC38A2, SMAD7, SOCS1, SOCS3, SRGN, SRSF2, SRSF3, TENT5C, TNFAIP3, TOB1, TRA2B, TSC22D3, TSPYL2, TUBA1A, TUBA1B, TUBB4B, UBB, UBE2S, VMP1, YME1L1, YPEL5, ZFAND5, ZFP36, ZFP36L2, ZNF331

Column: 12865_2025_763_MOESM4_ESM.xlsx-Table_S10-Table_S10_Upregulated_genes_of_XIST_naive_T_subset_in_swollen_LNs
Genes (93): ABHD5, AHNAK, AREG, BTG1, BTG2, CCNL1, CD69, CD74, CD83, CITED2, CREM, CXCR4, DDIT4, DDX3X, DNAJA1, DUSP1, DUSP2, EGR1, EIF1, EIF4A3, EIF5, EZR, FOS, FOSB, FTH1, FTL, GADD45B, GBP5, GLS, GPR183, GTF2B, H2AC6, H2AX, H2AZ1, H3-3B, HERPUD1, HLA-DQA1, HLA-DQB1, HLA-DRA, HLA-DRB1, HMGB2, HSP90AA1, HSP90AB1, ID2, IER2, IER5, IER5L, IFRD1, IRF1, JUN, JUNB, JUND, KLF6, LDHA, MCL1, MS4A1, MYLIP, NFKBIA, NFKBIZ, NR4A2, PMAIP1, PNRC1, PPP1R15A, RBM8A, RGS1, RHOB, SAT1, SERTAD1, SLC38A2, SOCS1, SOCS3, SRGN, SRSF2, SRSF7, TAGAP, TENT5C, TLE4, TNF, TNFAIP3, TOB1, TSC22D3, TUBA1A, TUBB4B, TXN, UBC, UBE2S, VMP1, YME1L1, YPEL5, ZFAND5, ZFP36, ZFP36L1, ZFP36L2

Column: 12865_2025_763_MOESM4_ESM.xlsx-Table_S11-Table_S11_Upregulated_genes_of_Exhausted_CD4_T_subset_in_swollen_LNs
Genes (35): ARID5B, ATF3, BATF, BTG2, CD69, CTLA4, CXCR4, DDIT4, DDX3X, DUSP1, DUSP2, DUSP5, FOS, IRF1, JUNB, JUND, KLF6, MCL1, NFKBIA, ODC1, PPP1R15A, PRDM1, RGS1, S100A4, SAT1, SERTAD1, SOCS1, SOCS3, STAT3, TNFAIP3, TNFRSF18, TSC22D3, VMP1, ZFP36, ZNRF1

Column: 12865_2025_763_MOESM4_ESM.xlsx-Table_S12-Table_S12_Upregulated_genes_of_NKT_cells_subset_in_swollen_LNs
Genes (52): APOBEC3G, AREG, ATF3, BTG1, BTG2, CCL5, CCNL1, CD69, CEMIP2, CITED2, CKS2, CLEC2B, CXCR4, DDIT4, DDX3X, DNAJA1, DUSP1, DUSP2, EGR1, FAM43A, FOS, FOSB, GADD45B, H3-3B, HSP90AB1, IFNG, JUN, JUNB, JUND, KDM6B, KLF6, KRT81, MAFF, MCL1, MYLIP, NEU1, NFKBIA, NR4A1, NR4A2, PNRC1, RGS1, SAP18, SERTAD1, SOCS1, SRGN, TNFAIP3, TSC22D3, TUBB4B, UBE2S, ZFP36, ZFP36L2, ZNF331

Column: 12865_2025_763_MOESM5_ESM.xlsx-Table_S13-Table_S13_upregulated_genes_in_AIM2_memory_B_in_swollen_LNs
Genes (83): AREG, ATF3, BCL2A1, BRD2, BTG1, BTG2, CCNL1, CD55, CD69, CD83, CDKN1A, CHMP1B, CKS2, CLK1, CXCR4, CYCS, DDX3X, DDX3Y, DNAJA1, DNAJB1, DUSP1, DUSP2, DYNLL1, EGR1, EIF1, EIF4A3, FOS, FOSB, GPR183, GTF2B, H3-3B, HERPUD1, HSP90AA1, HSP90AB1, HSPA1A, HSPA1B, HSPD1, HSPE1, HSPH1, IER2, IER5, IRF1, JUN, JUNB, JUND, KDM6B, KLF2, KLF6, LY9, MCL1, MRPL18, MYC, NFKBIA, NFKBID, NR4A1, NR4A2, PMAIP1, PNRC1, PPP1R15A, RASGEF1B, RGS1, RGS2, RHOB, SAT1, SERTAD1, SLC2A3, SOCS3, SRGN, SRSF3, TAGAP, TNFSF9, TRA2B, TSC22D3, TSPYL2, TUBA1A, TUBB4B, UBB, UBC, UBE2S, YPEL5, ZFP36, ZFP36L2, ZNF331

Column: 12865_2025_763_MOESM5_ESM.xlsx-Table_S14-Table_S14_upregulated_genes_in_IGHD_naive_B_in_swollen_LNs
Genes (146): ALG13, AREG, ARL4A, ARL4D, ATF3, ATF4, BCAS2, BCL2A1, BRD2, BTG1, BTG2, CALR, CCL4, CCNL1, CD55, CD69, CD83, CDKN1A, CHMP1B, CHORDC1, CITED2, CKS2, CLEC2B, CLK1, CREM, CXCR4, CYCS, CYTIP, DDIT3, DDX3X, DDX5, DNAJA1, DNAJB1, DNAJB6, DUSP1, DUSP2, DUSP5, DYNLL1, EGR1, EGR3, EIF1, EIF4A1, EIF4A3, EIF5, ELF1, EZR, FOS, FOSB, GADD45A, GADD45B, GBP1, GBP4, GPBP1, GTF2B, H2AC6, H2AZ1, H3-3B, HERPUD1, HES1, HSP90AA1, HSP90AB1, HSPA1A, HSPA5, HSPA8, HSPD1, HSPE1, HSPH1, IDI1, IER2, IER5, IFIT2, IFRD1, IRF1, JUN, JUNB, JUND, KDM6B, KLF10, KLF2, KLF6, LY9, MAP1LC3B, MCL1, MIDN, MRPL18, MT1X, MT2A, MYADM, MYLIP, NAF1, NFKBIA, NFKBID, NFKBIZ, NR4A1, NR4A2, OTUD1, PDE4B, PIM2, PMAIP1, PNRC1, PPP1R15A, PRDM2, RASGEF1B, RBM8A, REL, RGS2, RHOB, RHOH, RSRC2, SAT1, SBDS, SELENOK, SERTAD1, SFPQ, SKIL, SLC2A3, SMAD7, SOCS3, SRGN, SRSF2, SRSF3, TAGAP, TAMALIN, TENT5C, TNFAIP3, TOB1, TRA2A, TRA2B, TSC22D2, TSC22D3, TUBA1A, TUBB4B, UBALD2, UBB, UBC, UBE2S, VPS37B, WARS1, WSB1, YPEL5, ZBTB10, ZC3HAV1, ZFAND5, ZFP36, ZFP36L2, ZNF331

Column: 12865_2025_763_MOESM5_ESM.xlsx-Table_S15-Table_S15_upregulated_genes_in_HSPA1A_memory_B_in_swollen_LNs
Genes (48): ATF3, BCL2A1, BIRC3, BTG1, BTG2, CCNL1, CD69, CD83, CXCR4, DUSP1, DUSP2, EGR1, FAM53C, FOS, FOSB, HSP90AA1, IFI44L, IRF1, IRF9, ISG15, JUN, JUND, KLF2, KLF6, MCL1, MIDN, MKNK2, NFKBIZ, NR4A1, NR4A2, PARP14, PMAIP1, RASGEF1B, RGS1, RHOB, SAT1, SERPINB9, SF1, SLC2A3, SOCS1, SOCS3, STAT1, TAGAP, TNFSF9, TYMP, XAF1, YPEL5, ZFP36

Column: 12865_2025_763_MOESM5_ESM.xlsx-Table_S16-Table_S16_upregulated_genes_in_CD69_naive_B_in_swollen_LNs
Genes (47): ATF3, BTG2, CD69, CD83, CHMP1B, CLEC2B, CREM, CXCR4, ELF1, EZR, FOSB, GBP1, GBP2, GBP4, GPR183, GTF2B, HSP90AA1, IDS, IRF1, JUND, KDM6B, KLF2, KLF6, LY9, MKNK2, MYADM, NAF1, NFKBID, NR4A1, NR4A2, PARP14, PMAIP1, RASGEF1B, REL, RHOH, RNF19A, SKIL, SLC2A3, STAT1, TAGAP, TSC22D2, UBALD2, VPS37B, WARS1, XAF1, YPEL5, ZNF331

Column: 12865_2025_763_MOESM5_ESM.xlsx-Table_S17-Table_S17_upregulated_genes_in_PSME2_naive_B_in_swollen_LNs
Genes (90): ALG13, AREG, ARL4A, ATF3, ATF4, BCAS2, BCL2A1, BRD2, BTG1, BTG2, CCNL1, CD55, CD69, CD83, CDKN1A, CHMP1B, CKS2, CLEC2B, CREM, CXCR4, CYTIP, DDIT3, DNAJA1, DNAJB6, DUSP1, DUSP2, DUSP5, DYNLL1, EIF4A3, EZR, FOS, FOSB, GBP1, GBP4, GTF2B, H3-3B, HERPUD1, HES1, HSP90AA1, HSP90AB1, HSPD1, IRF1, JUN, JUNB, JUND, KDM6B, KLF10, KLF2, KLF6, LY9, MCL1, MIDN, MYADM, NAF1, NR4A1, NR4A2, PDE4B, PMAIP1, PNRC1, PNRC2, POLR1F, PPP1R15A, RASGEF1B, REL, RGS1, RGS16, RGS2, RHOH, SAT1, SERTAD1, SLC2A3, SOCS3, SRSF3, TAGAP, TNFSF9, TRA2A, TSC22D2, TSC22D3, TUBA1A, TUBB4B, UBC, UBE2S, VPS37B, WARS1, WSB1, YPEL5, ZC3HAV1, ZFP36, ZFP36L2, ZNF331

Column: 12865_2025_763_MOESM5_ESM.xlsx-Table_S18-Table_S18_upregulated_genes_in_ISG15_naive_B_in_swollen_LNs
Genes (131): ANKRD37, ARL4A, ARL6IP1, ATF3, ATF4, BCAS2, BRD2, BTG1, BTG2, CALR, CCNL1, CD55, CD69, CD83, CDKN1A, CHMP1B, CKS2, CLEC2B, CLK1, CREM, CXCR4, CYCS, CYP51A1, DDIT3, DDX3X, DDX5, DEDD2, DNAJA1, DNAJB1, DNAJB6, DNAJB9, DUSP1, DUSP2, DUSP5, DYNLL1, EGR1, EIF1, EIF4A1, EIF4A3, ELF1, FOS, FOSB, GADD45B, GADD45G, GTF2B, H2AX, H2AZ1, H3-3B, HERPUD1, HES1, HLA-DRB5, HNRNPAB, HSP90AA1, HSP90AB1, HSPA1A, HSPA1B, HSPA2, HSPA5, HSPA8, HSPD1, HSPE1, HSPH1, IER2, IER5, IVNS1ABP, JUN, JUNB, JUND, KDM6B, KLF10, KLF2, KLF6, MARCKSL1, MIDN, MKNK2, MORF4L2, MRPL18, MYADM, MYLIP, NABP1, NAF1, NASP, NFKBIA, NFKBID, NR4A1, NR4A2, NUFIP2, PHACTR1, PLK3, PMAIP1, PNRC1, PPP1R15A, PRDM2, PTMA, RASGEF1B, RBM8A, REL, RHOB, SAT1, SDCBP, SELENOK, SERTAD1, SKIL, SLC2A3, SMAD7, SOCS3, SRSF2, SRSF3, SRSF5, TAGAP, TCP1, TNFAIP3, TOB2, TRA2B, TSC22D2, TSC22D3, TUBA1A, TUBB4B, UBALD2, UBB, UBC, UBE2S, VPS37B, WARS1, WSB1, YME1L1, YPEL5, ZBTB10, ZFAND5, ZFP36, ZNF331

Column: 12865_2025_763_MOESM5_ESM.xlsx-Table_S19-Table_S19_upregulated_genes_in_NEAT1_naive_B_in_swollen_LNs; 12865_2025_763_MOESM5_ESM.xlsx-Table_S20-Table_S20_upregulated_genes_in_IGHG4_plasma_B_in_swollen_LNs
Genes (58): BCL2A1, BTG2, CCNL1, CD69, CD83, CDKN1A, DDX3X, DNAJA1, DNAJB1, DUSP1, DUSP2, DUSP5, EGR1, EIF1, FOS, FOSB, H3-3B, HLA-DQA1, HLA-DQA2, HSP90AA1, HSP90AB1, HSPA5, HSPD1, HSPH1, IER2, IER5, IRF1, ISG15, JUN, JUNB, JUND, KDM6B, KLF2, KLF6, MCL1, MRPL18, NAMPT, NFKBIA, NFKBIZ, NR4A1, NR4A2, PMAIP1, PPP1R15A, PTMA, RASGEF1B, SAT1, SLC2A3, SMAD7, SOCS3, SRSF2, SRSF3, TCP1, TOB1, TUBA1A, TUBA1B, TUBB4B, UBB, ZFP36

Column: 12865_2025_763_MOESM5_ESM.xlsx-Table_S21-Table_S21_upregulated_genes_in_Monocyte_cell_in_swollen_LNs
Genes (53): ACTB, ATF3, BASP1, BCL2A1, BTG2, CD38, CTSH, CXCL10, CXCL9, CYBA, DBI, DNAJA1, DUSP1, DUSP10, DUSP2, EIF4A1, EIF4A3, FBXO6, FOS, GADD45B, GBP4, GPR183, HLA-DPA1, HLA-DPB1, HLA-DQA1, HLA-DQB1, HLA-DRA, HLA-DRB1, IDO1, IER2, IRF8, JUN, JUNB, KLF4, KLF6, NFKBIA, NME2, NUAK2, PLSCR1, PPP1R15A, RASGEF1B, RGS1, SAP18, SAT1, SERTAD1, SOCS3, SUB1, TNF, TNFAIP3, TUBB4B, UBE2S, VMP1, ZFP36

Column: 12865_2025_763_MOESM6_ESM.xlsx-Table_S22-Table_S22_Upregulated_genes_in_IL1B_MΦ_in_swollen_LLNs
Genes (242): ABCA1, ACSL1, ACTN1, ANPEP, APLP2, APOBEC3A, APOE, APOL6, AQP9, AREG, ARL5B, ASAH1, ATF3, ATP1B3, ATP6V1F, B3GNT5, B4GALT5, BCL2A1, BHLHE40, BRI3, BTG1, BTG2, C3AR1, C5AR1, CAPG, CCL2, CCL3, CCL3L3, CCL4, CCL8, CCR1, CCRL2, CD14, CD300E, CD44, CD63, CD68, CD69, CD81, CD83, CDKN1A, CEBPB, CFD, CHMP1B, CKAP4, CLEC4E, CLEC5A, COXFA4L3, CREM, CSF2RB, CSRNP1, CTNNB1, CTSB, CTSD, CTSL, CTSS, CXCL10, CXCL11, CXCL16, CXCL2, CXCL8, CXCR4, CYBB, DDX3X, DEFB1, DMXL2, DNAJA1, DOCK4, DRAM1, DSE, DUSP1, DUSP2, DUSP5, DUSP6, EAF1, EHD1, ELL2, EPSTI1, EREG, ETS2, FCER1G, FCGR1A, FCGR2A, FCGR3A, FN1, FNDC3B, FOS, FOSB, FOSL2, FPR1, FPR2, FTH1, FTL, G0S2, GABARAPL1, GBP1, GBP2, GBP4, GBP5, GCH1, GK, GLUL, GNA13, GPCPD1, GPNMB, GRINA, GSTO1, HBEGF, HCAR2, HCAR3, HIF1A, HLA-A, HLA-C, HLA-E, HPSE, ICAM1, IER3, IFI30, IFIT2, IFIT3, IFNGR2, IL1B, IL1RN, IL4I1, IRF1, IVNS1ABP, JUN, JUNB, JUND, KDM6B, KLF2, KLF4, KLF6, LAIR1, LAMP1, LAPTM5, LCP2, LGALS3, LHFPL2, LILRA5, LILRB4, LIMS1, LITAF, LYN, MAFB, MAFF, MARCKS, MCEMP1, MCL1, MSR1, MXD1, NABP1, NAF1, NAMPT, NFE2L2, NFKB1, NFKBIA, NFKBIZ, NINJ1, NLRP3, NPL, NR4A1, NR4A2, NR4A3, OASL, OLR1, OSM, OTUD1, PDE4B, PDE4DIP, PDXK, PFKFB3, PITPNA, PLA2G7, PLAUR, PLEK, PNRC1, POLR1F, PPIF, PPP1R15A, PPP1R15B, PRDM1, PRDX1, PRNP, PSAP, PTGS2, PTPN1, QKI, RAB20, RASGEF1B, RBM47, RBMS1, RGCC, RGS2, RHOB, RIPK2, RNF149, RNF19B, RSAD2, S100A11, S100A12, S100A8, S100A9, SAMSN1, SAT1, SDCBP, SDS, SELENOK, SERTAD1, SGK1, SKIL, SLC11A1, SLC25A37, SLC2A3, SLC43A2, SMAD7, SOCS3, SPHK1, SQOR, SRGN, STX11, STXBP2, TAGAP, TGFBI, TMEM176A, TMEM176B, TNFAIP3, TNFRSF1B, TREM1, TRIB1, TYMP, TYROBP, UPP1, VAMP5, VCAN, VEGFA, VMP1, WARS1, ZC3HAV1, ZEB2, ZFP36, ZNF331

Column: 12865_2025_763_MOESM6_ESM.xlsx-Table_S23-Table_S23_Upregulated_genes_in_MSC1_in_swollen_LNs
Genes (419): A1BG, ABCA1, ABL2, ABRACL, ACSL1, ACTN1, ADAMDEC1, ADAMTS1, ADAMTS2, ADAMTS4, ADAMTS5, ADGRE2, ADM, ADRA2A, AEBP1, AKAP13, ANGPTL2, ANKRD28, ANTXR1, AOPEP, AP2S1, ARHGAP28, ARHGDIA, ARL4C, ARRDC2, ATF5, ATOX1, ATP5F1D, ATP5F1E, ATP5MC2, ATP6V1F, B2M, B3GNT2, BACC1, BAX, BCAT1, BHLHE41, BICC1, BLOC1S1, BMP1, BMP8A, BPGM, BRI3, BST2, C11orf96, C12orf75, C1QTNF6, C2, CA12, CALU, CAPZB, CAVIN3, CBX3, CCDC71L, CCN2, CCN4, CD276, CD44, CD82, CDH13, CEBPB, CFAP36, CHI3L1, CHI3L2, CHIC2, CHST11, CHST15, CISD1, CISD2, CKS2, CLEC2B, CLMP, CNN2, COA6, COL12A1, COL5A2, COL7A1, COX6B1, COX6C, COXFA4L3, CPM, CSGALNACT1, CSTA, CTHRC1, CTSB, CTSC, CTSK, CTSL, CUTA, CXCL1, CXCL13, CXCL2, CXCL3, CXCL5, CYBA, CYGB, CYLD, DCBLD1, DCUN1D5, DDX3X, DIO2, DNAJC7, DRAP1, DSC2, DSEL, DSG2, DYNLT1, EBPL, EDNRA, EFHD2, EGFL6, EIF6, EMILIN1, EML4, EMP3, EPAS1, EPC1, EPSTI1, ERBIN, ERH, ETV1, EVA1A, EVA1B, FAM20A, FAM20C, FAP, FAT1, FBLIM1, FBXO32, FDCSP, FTH1, FTL, FUT8, FZD1, G0S2, GAPDH, GAS1, GBP1, GFPT2, GGT5, GJA1, GLIPR1, GLIS3, GOLM1, GRAMD1A, GSTO1, GTF2A2, GUCY1A1, H3-3B, HAPLN3, HAS2, HCK, HEBP2, HIF1A, HLA-A, HLA-B, HLA-C, HLA-F, HMCN1, HMGB3, HOXC9, HSD11B1, HTRA3, ICAM1, IER3, IFI16, IFI30, IL32, IL4I1, IL7R, INHBA, IRF1, ISG15, ITGA5, JAK2, KIRREL1, KITLG, KLHL5, LAMTOR4, LEF1, LGALS1, LGALS3, LIMK2, LMO4, LOXL2, LRRC15, LSM8, LTBP1, MAP3K5, MAP3K8, MAP4K4, MAPKAPK2, MFAP2, MICAL2, MIF, MME, MMP1, MMP14, MMP2, MMP3, MMP9, MOXD1, MRPL41, MRPL52, MRPL54, MRPS24, MSANTD3, MSX2, MT1E, MT1F, MXRA5, MYH9, NAMPT, NBDY, NDRG1, NDUFA11, NDUFA2, NDUFA3, NDUFB10, NDUFB4, NDUFC2, NDUFV2, NECTIN2, NEDD4, NFKBIA, NFKBIZ, NIBAN2, NICOL1, NINJ1, NLGN4X, NNMT, NRCAM, NRP2, NT5C, NXN, OSR2, PANX1, PCDH7, PDCD5, PDGFRB, PDLIM4, PDPN, PDZRN3, PFDN5, PFKFB3, PFN1, PHC2, PHLDA1, PHLDA2, PIK3R3, PKIG, PKM, PLAUR, PLEKHA5, PLEKHO1, PLK2, PMEPA1, POLR1F, POMP, POSTN, PPA1, PPFIBP1, PRDM1, PRELID1, PRKG1, PRLR, PRMT1, PRR16, PRRX2, PSMA2, PSMA3, PSMA4, PSMA6, PSMA7, PSMB1, PSMB2, PSMB8, PSMB9, PSMD8, PSME2, PTGDR, PTGES, PTGFR, PTK7, PTMA, PTN, PTPN12, PTRHD1, PTS, RAB13, RAB31, RABAC1, RAI14, RARB, RARRES2, RASGEF1B, RASSF8, RBM3, RCC2, REEP3, RGS2, RGS3, RHOC, RHOQ, RNASEK, RND3, RNF213, RNF24, RPL36AL, RPL39, RPS27L, RPS4X, RSPO3, RUNX1, RUNX2, S100A6, S1PR3, SAP18, SAT1, SDK1, SELENOM, SEMA5A, SERINC2, SEZ6L2, SGCB, SGIP1, SH3PXD2B, SHOX2, SIGIRR, SLAMF8, SLC16A3, SLC1A3, SLC20A1, SLC25A37, SLC2A6, SLC38A2, SLC39A14, SLC7A7, SMAD7, SNAI1, SNAI2, SNRPB, SNRPG, SOCS1, SOX4, SPCS1, SPHK1, SPON2, SQOR, SRPX2, STARD13, STAT1, STAT2, STEAP1, STEAP2, STK17B, SULF1, SURF4, SVIL, TAGLN2, TBX3, TCIM, TDO2, TES, TFAP2C, TFRC, TGFB1I1, TGFB3, TGFBR1, TGIF1, TLE4, TMEM132A, TMEM158, TMEM204, TMEM205, TMEM45A, TMEM50A, TNFAIP6, TNFRSF12A, TNFRSF21, TNFRSF6B, TPGS1, TPI1, TPM2, TPM4, TREM1, TRIM59, TRIM8, TRPS1, TSC22D1, TSHZ3, TSPAN11, TSPAN9, TTYH3, TUSC1, TWIST1, TWIST2, TXNDC17, TYMP, UBB, UBD, UBE2D2, UBE2L3, UFD1, UNC5B, UPP1, UQCR10, UQCRH, VCL, VGLL4, VMP1, VPS25, WFDC2, WNT2, WNT5A, ZC3H12A, ZDHHC20, ZNF267, ZNHIT1
